Paper: PMC13464179
Source: Rummagene, which extracts columns of genes from supplementary tables. Genes are given as human symbols even where the study used another organism, and not in the table's order.

Column: mmc3.xlsx-eWAT-Unnamed_1
Genes (13): ACSS2, ADCY5, ARHGEF37, ATP4B, DISP2, GTSE1, HFE, KCNH2, NDUFS5, PDHA1, PDK1, PRLR, UQCRFS1

Column: mmc3.xlsx-eWAT-Unnamed_2
Genes (18): ACACA, ACTA2, ADCY5, CACNA2D3, CCNG1, CDKN1B, MAOA, NDUFS2, NDUFS5, NET1, OXTR, PDHA1, PDHB, PIK3R3, PRPS1, SLC5A7, TFR2, UQCRFS1

Column: mmc3.xlsx-eWAT-Unnamed_3
Genes (21): AK1, CREB3, FGD4, GNAO1, IGFBP5, MT-ND3, NDUFA2, NDUFS2, NDUFS5, PDHA1, PDHB, PDHX, PRKAG3, PRKCH, STEAP3, THBS1, TIAM1, TPM4, TRDN, TUBA1A, UQCRQ

Column: mmc3.xlsx-eWAT-Unnamed_4
Genes (23): ACTA1, APLNR, ATP6V0D2, CACNA2D3, CCL17, FGD1, GLDC, GRM3, HPRT1, L2HGDH, NDUFA2, NDUFS2, NDUFS8, PDHB, PDHX, PDK2, PIK3R3, PRKCH, RAMP2, SLC8A1, STEAP3, TUBA1B, UQCRQ

Column: mmc3.xlsx-eWAT-Unnamed_5
Genes (23): ACTA1, ATP6V1B2, CREB3, CREB3L3, DBT, ERLEC1, GNAO1, ITGA7, ME1, MT-ND3, NDUFB5, NDUFS2, NDUFS8, NOS3, PDE2A, PDHX, PDP2, PRKCQ, SCO1, SESN3, SLC8A1, TPM4, UQCRQ

Column: mmc3.xlsx-eWAT-Unnamed_6
Genes (24): ACACB, ADRA1D, AMPD3, ATP6V1C2, CDKN1A, CDKN2A, COX6B2, CREB3L3, CXCR3, DLAT, ETS2, JUN, L2HGDH, ME1, NDUFA2, NDUFB5, NDUFS1, NDUFS8, NOS2, NOS3, PDP2, SLC8A1, TNF, TUBA1C

Column: mmc3.xlsx-eWAT-Unnamed_7
Genes (23): ADRA1A, AGXT2, ATP6V0D1, CAMK2A, CDKN1A, DLAT, DLD, GNAI2, GRB2, HHIP, ITGA4, ME1, MME, MT-ND3, NDUFB11, NDUFB5, NDUFS1, NOS2, NOS3, PDE8A, PDHX, SCO1, SLC8A1

Column: mmc3.xlsx-eWAT-Unnamed_8
Genes (21): APLN, BDNF, CACNA1D, CALCRL, CASQ2, CREB3, DLD, GLO1, GRB2, MYLK, NDUFA1, NDUFA2, NDUFB10, NDUFS1, NDUFS8, PDE1B, PDP2, RAMP2, SEL1L, SGCD, ZMAT3

Column: mmc3.xlsx-eWAT-Unnamed_9
Genes (21): ADCY4, ADHFE1, CACNA1D, CAMK2D, CASP8, CCL8, CDK5R1, DLD, LMOD1, ME1, MMP2, MYLK, NDUFAB1, NDUFB10, NDUFB11, NDUFB5, NDUFS3, NDUFS8, NOS3, PRPS2, RHOA

Column: mmc3.xlsx-eWAT-Unnamed_10
Genes (23): ADCY4, ATP1A4, CAMK2A, DDO, GLO1, IGF1, MDM2, NDUFA9, NDUFB5, NDUFS1, NDUFS3, PDE7A, PLA2G2D, PRKCQ, SERPINE1, SLC18A1, SUCLG2, TACO1, TNFRSF10B, TUBB6, UQCRQ, VEGFC, XCR1

Column: mmc3.xlsx-eWAT-Unnamed_11
Genes (21): ADCY4, BECN1, CCNB2, CREB3L3, DLST, EDNRA, FHIT, JUN, KCNE4, KCNJ14, MDM2, NDUFA1, NDUFA2, NDUFA5, NDUFA9, NDUFS1, PCK2, PSME3, PTK2, RGS5, SDHB

Column: mmc3.xlsx-eWAT-Unnamed_12
Genes (21): ABCC9, ADCY4, ATP5F1E, BAX, CACNA1D, CCNB2, CXCL12, DLST, FLNB, GLO1, GNAI2, ITGB5, NDUFAB1, NDUFB10, NDUFB11, PDE11A, RGS1, RHOA, RLN3, SCO1, SPOP

Column: mmc3.xlsx-eWAT-Unnamed_13
Genes (19): ACTG2, ADCY7, ADH1A, BAX, CAMK2D, CREB3, CXCL16, DLST, FLNB, GADD45B, GNAI2, ITPR1, JUN, NDUFA1, NDUFA5, NDUFS8, NDUFV1, PDE7B, UQCR11

Column: mmc3.xlsx-eWAT-Unnamed_14
Genes (18): ACKR5, ACO2, ADCY4, ADCY7, AK3, ATP5F1B, EI24, FXYD7, GADD45B, ITGA2, ITPR1, ME3, MYH11, NDUFB10, NDUFB5, NDUFV1, RHOA, UQCRC1

Column: mmc3.xlsx-eWAT-Unnamed_15
Genes (20): ADCY7, ATP5F1D, CACNA1D, CCL2, CNN1, COX11, DCK, EI24, GNAI2, MDH1, ME3, NDUFA12, NDUFS1, NDUFS3, PIK3R5, PPP1CC, SERPINE1, STIM1, TNNT2, UQCR11

Column: mmc3.xlsx-eWAT-Unnamed_16
Genes (19): ADCY7, ADM, ATP12A, CCL19, GNG2, GSTO1, GZMB, IDH3G, ITGB1, KCNJ14, LDHD, NDUFA9, NDUFAF7, NDUFB11, NDUFS3, PIK3R5, PTEN, RRM2, SERPINE1

Column: mmc3.xlsx-eWAT-Unnamed_17
Genes (18): ACOT12, ADCY4, EDNRB, GNG2, MT-ND6, NDUFA9, NDUFAB1, NDUFAF1, PIK3R6, PKIG, PPP1R12C, PTEN, RRM1, SRI, SUCLG1, TACO1, UQCRC1, VDAC1

Column: mmc3.xlsx-eWAT-Unnamed_18
Genes (17): AKR1A1, CAMK2A, COX11, GNAI2, GNG2, GNGT2, IDH3A, ITGB5, NDUFA1, NDUFA5, NDUFA6, NDUFAB1, NT5C2, PIK3R6, PPP1CC, SUCLG1, TP53

Column: mmc3.xlsx-eWAT-Unnamed_19
Genes (19): ADCY4, ASPH, ATP5F1E, ATP5PO, CX3CR1, GNG11, GNGT2, IDH3A, IDH3B, IGFBP4, ITPR1, NDUFA5, NDUFB10, NDUFS3, NUBPL, PCK1, PPP1R12C, RRM2, TP53

Column: mmc3.xlsx-eWAT-Unnamed_20
Genes (17): ADCY7, ATP5MG, DOCK2, FYN, GUCY2D, IDH3B, IGF1, ITPR1, JUN, MEF2C, MYH9, NDUFA10, NDUFA9, NDUFV1, RRM2, SDHC, UQCR11

Column: mmc3.xlsx-eWAT-Unnamed_21
Genes (16): ADM, ATP5F1B, CCL22, COX4I1, DLD, IGF1, ITPR1, KCNQ2, NDUFA10, NDUFAB1, NDUFB2, PDE4B, PIK3R5, SDHB, SDHC, TNNT2

Column: mmc3.xlsx-eWAT-Unnamed_22
Genes (15): ADCY7, ATP5F1B, CAMK2D, CD38, COX4I1, CXCL2, FAHD1, FAS, KCNQ5, MYL9, NDUFA12, NDUFA5, NDUFB2, NDUFC2, UQCRC1

Column: mmc3.xlsx-eWAT-Unnamed_23
Genes (15): ADCY7, ATP5PD, CACNA1C, COX11, COX4I1, MYL9, NDUFA12, NDUFAF3, NDUFAF7, PDE6G, PPA2, PPP1R14A, RGS6, SIVA1, VCL

Column: mmc3.xlsx-eWAT-Unnamed_24
Genes (13): ADCY4, ATP5F1E, COX7B, MYH10, MYL12B, NDUFA12, NDUFAF7, NDUFC2, NDUFS3, NDUFS4, PIK3CD, PIK3R5, PIK3R6

Column: mmc3.xlsx-eWAT-Unnamed_25
Genes (12): ADORA2A, ATP5F1D, COX7B, GNAQ, KCNIP4, MEF2C, NDUFA9, NDUFAF1, NDUFS4, NDUFV1, PKIA, RAC1

Column: mmc3.xlsx-eWAT-Unnamed_26
Genes (10): ATP6AP2, CCL7, COX7B, GABPB1, MYL9, NDUFAB1, NDUFAF1, PRKCG, SDHB, UQCRC2

Column: mmc3.xlsx-eWAT-Unnamed_27
Genes (9): ATP5F1B, ATP5MF, ELMO1, NDUFA5, NDUFA6, PDE4B, PLA2G2F, SLC25A5, UQCRC2

Column: mmc3.xlsx-eWAT-Unnamed_28
Genes (9): ADHFE1, ATP5ME, ATP6V0A1, CALCA, COX6B1, COX7A2, ITPR1, NDUFA6, VAV3

Column: mmc3.xlsx-eWAT-Unnamed_29
Genes (7): ADCY7, COX4I1, COX6B1, LYN, MT-ND6, NUBPL, SUCLG2

Column: mmc3.xlsx-eWAT-Unnamed_30
Genes (8): CCL5, IL6, MYH14, NDUFA10, NDUFA12, NDUFV1, NUBPL, UQCRC2

Column: mmc3.xlsx-eWAT-Unnamed_31
Genes (8): ATP5F1D, CCL3, COX6C, GNA12, GNG2, NDUFA10, NDUFB2, SDHB

Column: mmc3.xlsx-eWAT-Unnamed_32
Genes (8): CALCB, COX7B, CYC1, GLO1, GNG2, NDUFA6, NDUFB2, YWHAH

Column: mmc3.xlsx-eWAT-Unnamed_33
Genes (8): ATP5F1B, CALCA, COX6B1, COX7A2, CYC1, NDUFC2, PIK3R6, PPP1CB

Column: mmc3.xlsx-eWAT-Unnamed_34
Genes (7): ATP5PO, DLST, MT-ND6, NDUFAF3, NFKBIB, PLA2G2E, RGS4

Column: mmc3.xlsx-eWAT-Unnamed_35
Genes (6): ATP5MG, CACNA1C, COX4I1, GNG11, GNGT2, UQCRC2

Column: mmc3.xlsx-eWAT-Unnamed_36
Genes (6): COX6C, FGR, GNAQ, NDUFA10, NDUFA12, RGS19

Column: mmc3.xlsx-eWAT-Unnamed_37
Genes (6): ATP6V0B, GSK3B, NDUFAF7, NDUFB2, PRKCG, RGS14

Column: mmc3.xlsx-eWAT-Unnamed_38
Genes (5): CCL25, COX7B, GNAQ, MT-CO2, NDUFA6

Column: mmc3.xlsx-iWAT-Unnamed_1
Genes (17): C6, COX7A1, CP, CPT1B, CS, DLAT, GLI2, GLI3, HADHA, HSD17B12, MRPL12, NDUFA12, NDUFS1, SFRP1, SFRP2, SFRP5, SLC8A1

Column: mmc3.xlsx-iWAT-Unnamed_2
Genes (24): ACACB, ACO2, ACTA2, C7, CACNA1E, COL1A2, COX10, DDR2, ELOVL3, HADHA, HEPHL1, IGFBP5, LDHD, MRPL50, MUSTN1, NDUFA8, NDUFS1, PDHB, SERPINE2, SFRP1, SFRP2, SNAI2, SULT1E1, UQCRFS1

Column: mmc3.xlsx-iWAT-Unnamed_3
Genes (23): ACADVL, ACOT4, ACSS2, C4A, CACNA1D, COX10, DDR2, ECHDC1, EFEMP1, ELOVL3, FGF18, GLI2, IDH3G, JUN, MASP2, MRPL10, NDUFA12, NDUFA8, NDUFS1, NDUFS2, PDGFD, PDHB, SFRP2

Column: mmc3.xlsx-iWAT-Unnamed_4
Genes (24): ACAD11, ACOT4, ACSS2, C4B, C7, CACNA1A, COQ9, COX15, CS, CTSK, CYCS, DMD, EGFR, ELOVL6, GLDC, GLI3, MRPL39, NDUFA8, NDUFS2, PDHA1, RSPO2, SNAI2, SOX9, TNXB

Column: mmc3.xlsx-iWAT-Unnamed_5
Genes (23): ACACB, ACO2, ATP5PO, AXIN2, C4A, C4B, CFH, DLD, HADHB, LRP6, MRPL16, NDUFA6, NDUFS2, NDUFV1, PRKG2, PTEN, SDHB, SOX9, SUCLG2, TGFB2, TRPV1, UROD, ZEB1

Column: mmc3.xlsx-iWAT-Unnamed_6
Genes (22): ACOT2, AXIN2, BCKDHA, BLVRA, CFB, CLU, COX10, DACT1, DBN1, DPT, ELOVL6, HES1, LTBP3, MDH2, ME1, MRPL38, NDUFS6, NDUFV1, PDHA1, RSPO2, SDHB, SLC25A17

Column: mmc3.xlsx-iWAT-Unnamed_7
Genes (21): ACOT2, ACSS2, ANXA2, BLVRB, CFHR2, CSHL1, DACT1, DDR2, DNAJC15, ECHDC1, ECHS1, HACD3, IARS2, MAP2K6, MEDAG, NDUFB9, NDUFS1, NDUFV1, SDHB, SOX9, STOML2

Column: mmc3.xlsx-iWAT-Unnamed_8
Genes (19): ACACA, ACSS1, ACTN1, C4B, COX5A, EARS2, ECHS1, FKBP10, GFM2, LRP6, LRRC17, NDUFA10, NDUFA6, NDUFB9, SEMA3C, SMAD4, SUCLG2, SYAP1, TECR

Column: mmc3.xlsx-iWAT-Unnamed_9
Genes (19): ACADS, ACOT1, CFH, COL1A1, CREB3L1, GRIN2B, GUSB, HACD3, HSD17B10, MARCKS, MDH1, MRPL2, NDUFA10, NDUFA8, NDUFS6, NDUFS7, SAV1, SDHA, SOX9

Column: mmc3.xlsx-iWAT-Unnamed_10
Genes (19): ACOX3, AURKAIP1, AXIN2, BCKDHB, C3, CFB, COL5A2, CPT1A, CREBL2, DLD, MCEE, MECR, NDUFB5, NDUFB9, NDUFS2, NDUFS4, PKD2, RECK, SERPINE1

Column: mmc3.xlsx-iWAT-Unnamed_11
Genes (23): ACAA2, CMKLR1, COL6A1, COX6B2, CPT2, DBT, DLD, ELOVL1, F2R, FBN1, FCGR1A, FECH, GLI3, GSK3B, IDH3B, KDM6A, MDH2, MRPL45, NDUFA10, NDUFS4, NDUFS7, PCCB, SDHA

Column: mmc3.xlsx-iWAT-Unnamed_12
Genes (23): ACSS1, ATP5F1A, AUH, CCDC3, CD80, COL3A1, DLD, FADS1, FOXRED1, FXN, FYN, IDH3B, MDH2, MRPL34, NDUFA10, NDUFS3, NDUFS7, NOG, PGP, PLAU, SMAD4, TECR, WNT2

Column: mmc3.xlsx-iWAT-Unnamed_13
Genes (20): ACAD8, ACSS1, CDS1, COL14A1, CSHL1, GDF10, GLO1, MDH2, MRPS7, NDUFB5, NDUFS3, NDUFS7, NDUFV2, PPT2, SERPING1, SSB, UQCRC1, WNT11, WNT2, ZFP36L1

Column: mmc3.xlsx-iWAT-Unnamed_14
Genes (19): ACOT1, C1QC, COXFA4, CSHL1, DACT1, FOSL2, HIBCH, ITPK1, IVD, MDH1, MEF2C, MRPL20, NDUFAF4, NDUFB5, NDUFB6, NDUFS4, OGDH, PLOD2, ZFP36L1

Column: mmc3.xlsx-iWAT-Unnamed_15
Genes (17): ACAA2, ACLY, COL1A1, DLST, ELOVL1, HTR2A, KLF4, MMP11, MRPS15, NDUFAF1, NDUFS3, NDUFS4, OXA1L, PKM, SDHB, SUCLG1, TWIST1

Column: mmc3.xlsx-iWAT-Unnamed_16
Genes (17): ACTR3, ADH1A, APC, ATP7A, BMP3, C1QB, COX7B, IGF1, MDH2, MRPS23, NDUFA1, NDUFS3, OGDH, PEX5, PLAT, SDHD, SUCLA2

Column: mmc3.xlsx-iWAT-Unnamed_17
Genes (17): ABCD3, DLST, GATB, GRIN2A, HAGH, MCEE, MDH1, NDUFA1, NDUFC1, NDUFV1, OPTC, OXA1L, SERPINE1, WNT11, WNT7B, ZBTB7C, ZFP36L2

Column: mmc3.xlsx-iWAT-Unnamed_18
Genes (14): BMPR1A, CD86, COL6A1, DECR1, LDHB, MRPS10, NDUFA1, NDUFA6, NDUFAF5, NDUFV2, RUNX1, SDHD, SERPINH1, SUCLG1

Column: mmc3.xlsx-iWAT-Unnamed_19
Genes (14): ACOX3, ALDH2, CFHR2, IDH3A, LOXL3, MDH1, MEF2C, MRPL35, NDUFB3, NDUFC1, NDUFS6, PCCB, SFRP4, YES1

Column: mmc3.xlsx-iWAT-Unnamed_20
Genes (13): ACOX3, ADAMTS14, COL1A1, GPC3, KDM6A, MRPS17, NDUFA9, NDUFV2, SDHD, SUCLA2, SUCLG1, UQCRQ, VTN

Column: mmc3.xlsx-iWAT-Unnamed_21
Genes (11): FOXC1, GPNMB, IDH3A, MRPL28, NDUFB3, NDUFB9, NDUFC1, NDUFS5, NOS3, PROS1, SOSTDC1

Column: mmc3.xlsx-iWAT-Unnamed_22
Genes (11): COX5B, EDNRB, F13A1, MRPS12, MTFR1, NDUFA9, NDUFB6, P4HA1, SMAD7, SUCLA2, WNT7B

Column: mmc3.xlsx-iWAT-Unnamed_23
Genes (10): COL2A1, GLIS1, KMT2A, MRPS18A, NDUFB3, NDUFB7, NDUFS5, SDC1, SDHA, VSIG4

Column: mmc3.xlsx-iWAT-Unnamed_24
Genes (9): CDKN2B, COL5A1, FTO, MRPL48, NDUFA10, NDUFA9, NDUFAF3, NDUFB6, PROCR

Column: mmc3.xlsx-iWAT-Unnamed_25
Genes (9): ANTXR2, ID4, MRPL27, NDUFAF1, NDUFB7, NDUFS5, PROC, UQCRC2, ZFP36L1

Column: mmc3.xlsx-iWAT-Unnamed_26
Genes (9): ACVRL1, ATP5MF, BCS1L, BMP8A, C3AR1, MRPL36, NDUFA13, NDUFB6, SERPINF2

Column: mmc3.xlsx-iWAT-Unnamed_27
Genes (9): ADAMTS2, DAB2, DHH, F2RL3, MRPL30, MT-ND3, NDUFA13, NDUFB2, NDUFB7

Column: mmc3.xlsx-iWAT-Unnamed_28
Genes (8): C3, MFN2, MRPL11, NDUFB2, NDUFS7, SDHC, SMAD1, VIPAS39

Column: mmc3.xlsx-iWAT-Unnamed_29
Genes (7): BMPR2, C1QC, FXN, MRPL14, NDUFA3, NDUFB5, TMEM126B

Column: mmc3.xlsx-iWAT-Unnamed_30
Genes (7): CD55, DLX5, NDUFA13, NDUFS4, NDUFV3, NUBPL, PTCD3

Column: mmc3.xlsx-iWAT-Unnamed_31
Genes (5): ATP4B, BMP4, MRPL21, NDUFA3, NDUFB2

Column: mmc3.xlsx-iWAT-Unnamed_32
Genes (5): MRPS18B, MYOC, NDUFS3, SLC25A19, VWF

Column: mmc3.xlsx-Liver-Unnamed_1
Genes (14): C6, CIDEC, CUX2, ELOVL3, FMO3, GSTP1, HAO2, LEPR, SCP2, SERPINA12, SORT1, TRIM24, TSC22D1, VAC14

Column: mmc3.xlsx-Liver-Unnamed_2
Genes (14): ACOT4, ACSL4, BDNF, BMP4, C8B, CIDEA, ESR1, FITM1, FMO2, HSD17B12, MTMR4, OLIG1, RCAN2, STAT3

Column: mmc3.xlsx-Liver-Unnamed_3
Genes (17): ANKRD26, AR, ATP7A, CYP17A1, CYP2U1, DDHD2, EIF2B3, ELOVL5, FIG4, GLRA2, GSTP1, HACL1, HCAR2, MECOM, PRPF19, SCP2, SLC39A4

Column: mmc3.xlsx-Liver-Unnamed_4
Genes (15): ACSL4, ADORA1, ATP2B2, BACE1, EIF2B1, FITM2, GABRB3, GPAT4, LCN2, MTMR2, NMU, NUDT19, SLC39A14, SULT2A1, TIGAR

Column: mmc3.xlsx-Liver-Unnamed_5
Genes (12): ACACB, ACLY, AQP1, FMO1, GSTO1, HPS1, ID2, ME1, PTGFRN, STEAP2, SULT2A1, WNT9A

Column: mmc3.xlsx-Liver-Unnamed_6
Genes (8): ACOX1, ALDH3B2, CCDC3, FABP2, FMO4, HMOX2, RAB3GAP1, SULT2A1

Column: mmc3.xlsx-Heart-Unnamed_1
Genes (13): ALB, APOA1, AXIN2, BMX, FGA, FGB, MYO10, NCBP1, PSMD14, PTK2, RPSA, TLE2, UBA52

Column: mmc3.xlsx-Heart-Unnamed_2
Genes (14): APOA1, APOA2, APOB, GRB2, ITGAV, OAZ3, PSMB7, PSMD14, PSME4, PTK2, RPS28, RPSA, SERPINC1, THOC2

Column: mmc3.xlsx-Heart-Unnamed_3
Genes (15): A2M, ACTN4, ACTR3, CHTOP, FGB, GAS2, HP, NF2, PAOX, PSMD2, PSME4, RPL41, RPS28, SERPINC1, SFTPD

Column: mmc3.xlsx-Heart-Unnamed_4
Genes (16): APOB, CASP7, EIF3K, FGB, FGG, GRB2, JAG1, PRKACB, PSMD1, PSMD2, PSME4, RPL37A, RPL41, SERPIND1, SLU7, WIPF1

Column: mmc3.xlsx-Heart-Unnamed_5
Genes (20): ACTR3, AGRN, AMER1, APOC1, AXIN1, CYFIP1, EIF3K, F2, PLCG2, PSMD1, PSMD12, PSMD2, RPL11, RPL36, RPL37A, RPS24, S100A9, SERPIND1, SRSF2, STK24

Column: mmc3.xlsx-Heart-Unnamed_6
Genes (19): A2M, ACTR2, AXIN1, CSTF2T, DFFA, F10, HCK, MYO1E, OCLN, PSMD1, PSMD12, PSMD5, RPL11, RPL36, RPLP0, RPS18, S100A8, WIPF1, ZDHHC8

Column: mmc3.xlsx-Heart-Unnamed_7
Genes (21): ABCA1, ACTR3, AZIN1, CAMK2B, CD14, F2, FGG, GSPT2, ITCH, NCKAP1, OCLN, PSMD1, PSMD12, PSMD5, RPL11, RPL22L1, RPLP0, RPS21, SRSF1, TJP1, VAV3

Column: mmc3.xlsx-Heart-Unnamed_8
Genes (22): APOE, AZIN1, COL4A3, DHX38, ELMO2, F10, GLI3, JCHAIN, LSM10, MAPT, NCKIPSD, PPP2R5E, PSMA1, PSMA7, PSMD5, RPL22L1, RPL32, RPLP0, RPS23, RPS27A, TJP1, WIPF1

Column: mmc3.xlsx-Heart-Unnamed_9
Genes (18): CSTF1, CYFIP1, FGG, FNTA, LSM11, MAPT, MRPL20, OAZ2, PSMA7, PSMD12, PSMD5, RPL32, RPL5, RPS29, SUFU, TLN1, VAV3, WASF3

Column: mmc3.xlsx-Heart-Unnamed_10
Genes (20): ABI2, DHX38, ELMO2, FNTA, MYH9, OAZ2, PAPOLA, PSMA6, PSMA7, PSMD5, RBX1, RNF146, RPL10A, RPL35, RPL5, RPS27A, RPS5, SATB1, SUFU, VTN

Column: mmc3.xlsx-Heart-Unnamed_11
Genes (18): BCAP31, CD163, CD2AP, CPSF1, CSTF1, CYFIP1, DOCK1, EIF3F, NCKAP1L, PSMA7, PSMB4, PSMD6, RBX1, RPL22L1, RPL35, RPS24, SATB1, TLE4

Column: mmc3.xlsx-Heart-Unnamed_12
Genes (14): ACTR2, BCAP31, BTK, HPX, LIMS1, MYH9, PABPN1, PAPOLA, PSMA7, PSMC5, PSMD6, RPLP1, RPS16, RPS24

Column: mmc3.xlsx-Heart-Unnamed_13
Genes (14): CDC42, CPSF1, DOCK1, EIF3G, MYH9, NCKAP1, NQO1, PSMC5, PSMD10, RBX1, RPL32, RPL39, RPLP1, SRSF5

Column: mmc3.xlsx-Heart-Unnamed_14
Genes (14): CASC3, DKK1, NCKIPSD, NQO1, PABPN1, PLPP5, PPP2CB, PSMA4, PSMA8, PSMD10, RPL39, RPL5, RPS10, RPS18

Column: mmc3.xlsx-Heart-Unnamed_15
Genes (13): ACTR2, CSTF3, MRPL12, PPP2R5A, PSMA8, PSMD10, PSMD13, PTPRO, RPL15, RPS15A, RPS18, SRSF5, WASF3

Column: mmc3.xlsx-Heart-Unnamed_16
Genes (13): CASC3, FCGR1A, ITGB1, NCKAP1, PSMA8, PSMD13, PSMD6, RPL10A, RPL15, RPS14, RPS21, TNKS2, U2AF2

Column: mmc3.xlsx-Heart-Unnamed_17
Genes (13): ABI2, ADRM1, CSTF3, MRPL13, NCKIPSD, PSMC5, PSMD13, PSMD7, RPS21, RPS23, RPS27L, SRSF3, TGFB1

Column: mmc3.xlsx-Heart-Unnamed_18
Genes (11): EIF3E, NCKAP1L, PLA2G6, PSMD10, PSMD7, RPL35, RPS23, RPS29, THOC6, TRPC6, U2AF2

Column: mmc3.xlsx-Heart-Unnamed_19
Genes (10): BTK, MAGOHB, PSMA8, RPS15, RPS24, RPS29, RPS5, SRSF3, WASF3, WT1

Column: mmc3.xlsx-Heart-Unnamed_20
Genes (10): CDC42, CPSF2, FCGR1A, PLAUR, PSMD13, RPL28, RPLP1, RPS4X, RPS5, THOC6

Column: mmc3.xlsx-Heart-Unnamed_21
Genes (9): ABI2, EIF1AX, EIF2B3, RPL28, RPL39, RPS16, SLBP, UPF3B, YWHAQ

Column: mmc3.xlsx-Heart-Unnamed_22
Genes (9): EIF3F, MAGOHB, NCKAP1L, NPHS1, RPL28, RPS10, RPS16, RPS18, SRSF9

Column: mmc3.xlsx-Heart-Unnamed_23
Genes (9): BTK, CPSF2, CPSF4, EIF3F, MME, RPL15, RPL36A, RPS10, RPS16

Column: mmc3.xlsx-Heart-Unnamed_24
Genes (9): CD151, CDC42, CPSF6, EIF3G, RPL36A, RPS15A, RPS16, RPS21, UPF3B

Column: mmc3.xlsx-Heart-Unnamed_25
Genes (10): EIF3G, FYTTD1, RPL36A, RPL9, RPS10, RPS15A, RPS23, SRSF9, SYNPO, YES1

Column: mmc3.xlsx-Heart-Unnamed_26
Genes (10): CPSF3, CPSF4, MRPL23, NPHS2, PIK3R2, RPL36A, RPL9, RPS10, RPS14, RPS15A

Column: mmc3.xlsx-Heart-Unnamed_27
Genes (9): CPSF6, EIF4EBP1, ILK, LYN, RPL9, RPS14, RPS15A, RPS27L, RPS29

Column: mmc3.xlsx-Heart-Unnamed_28
Genes (8): FYTTD1, PLD3, RPL36A, RPL9, RPS14, RPS15, RPS27L, RPS5

Column: mmc3.xlsx-Heart-Unnamed_29
Genes (7): ABL1, CPSF3, MRPS18A, RPL37, RPS14, RPS15, RPS15A

Column: mmc3.xlsx-Heart-Unnamed_30
Genes (7): FYN, RPL28, RPL37, RPL9, RPS15, RPS27L, RPS4X

Column: mmc3.xlsx-Heart-Unnamed_31
Genes (5): EIF3E, FAU, RPS14, RPS16, RPS4X

Column: mmc3.xlsx-Quadriceps-Unnamed_1
Genes (12): ACADM, ARL6, CASP3, COL3A1, ELOVL6, GNG3, INHBA, ITGB1, LIMS1, PLEKHG5, RPL36A, RPS15

Column: mmc3.xlsx-Quadriceps-Unnamed_2
Genes (14): ACAT1, AHRR, ATP2A2, BBS4, GNA11, HADHA, ITGB1, ITSN1, MAP3K7, RNPS1, RPS15, RPS18, SCD, TJP2

Column: mmc3.xlsx-Quadriceps-Unnamed_3
Genes (16): ACADVL, AMHR2, ARHGDIB, BBS5, COL1A2, COL6A2, GNA12, GNG3, HADHA, HSD17B12, MYL3, RPS15, RPS18, RPS23, STK24, VASP

Column: mmc3.xlsx-Quadriceps-Unnamed_4
Genes (17): ACADVL, ACSL4, ARHGEF19, CACNB2, COL1A2, CYP2W1, DNM1L, FN1, FSTL3, GNAQ, HACD2, RP2, RPL19, RPS18, RPS21, SPTAN1, VTN

Column: mmc3.xlsx-Quadriceps-Unnamed_5
Genes (16): ACADS, ACE, ACIN1, ACSL4, CYP2E1, F2RL2, FN1, GNA12, GREM2, MCHR1, PTK2, RIPK2, RPL19, RPS15A, RPS23, VTN

Column: mmc3.xlsx-Quadriceps-Unnamed_6
Genes (18): ACADS, AHR, ARHGEF3, BBS1, CACNG4, CASP7, COL24A1, COL6A6, CPT1A, EIF4EBP1, ELOVL3, ITGB5, ITGB8, MAPK1, NCOR2, RPL28, RPS23, RPS25

Column: mmc3.xlsx-Quadriceps-Unnamed_7
Genes (20): ACADL, ARHGEF10, CACNG7, COL10A1, COL5A1, COL6A6, CPT1A, GNG10, LZTFL1, MAPKAPK2, MATN4, PRKCD, RAPGEF1, RPL17, RPL28, RPLP1, RPS13, RPS25, TECR, WWTR1

Column: mmc3.xlsx-Quadriceps-Unnamed_8
Genes (15): ACADL, ARHGEF15, CASP8, COL5A1, EXOC7, FN1, GNGT2, HADH, ITGA8, PTK2, RPLP1, RPS13, RPS17, RPS21, SMAD9

Column: mmc3.xlsx-Quadriceps-Unnamed_9
Genes (16): BMX, FBN1, HADHB, ITGB5, LAMA2, LMNA, MAPK3, RAP1A, RHO, ROCK2, RPS15A, RPS17, RPS21, RPS6, SLC25A20, TFDP1

Column: mmc3.xlsx-Quadriceps-Unnamed_10
Genes (15): ASAP1, CASP8, EIF4EBP1, HADH, ITGB5, ITGB8, PAK2, RAC1, RPS15A, RPS20, RPS25, RPS6, SPARC, TRIM33, VAV2

Column: mmc3.xlsx-Quadriceps-Unnamed_11
Genes (12): ARHGEF9, CACNA1F, COL6A5, ITGB8, LMNA, RAB11FIP3, RAP1B, RPL23, RPS20, RPS25, RPS28, SLC25A20

Column: mmc3.xlsx-Quadriceps-Unnamed_12
Genes (12): ARHGEF17, FBN1, ITGB6, LPL, PDE6D, PLEC, RPL23, RPS13, RPS16, RPS28, TNS4, TPM3

Column: mmc3.xlsx-Quadriceps-Unnamed_13
Genes (12): COL1A1, COL6A1, CRAT, JAM3, MYH7, RAB8A, RPS13, RPS16, RPS17, RPS4X, TIAM2, USP9X

Column: mmc3.xlsx-Quadriceps-Unnamed_14
Genes (10): ARHGEF18, COL5A1, COL6A1, DLD, ITGB5, PKD2, RPL35, RPS10, RPS17, RPS4X

Column: mmc3.xlsx-Quadriceps-Unnamed_15
Genes (11): ACSL1, COL5A1, EIF3K, GNG10, INPP5E, MATN1, PRKAA1, RPL35, RPS10, RPS6, UBE2D3

Column: mmc3.xlsx-Quadriceps-Unnamed_16
Genes (9): ACSL6, EDN1, EIF3K, FGD1, GBF1, RPL18A, RPS29, RPS6, SMAD2

Column: mmc3.xlsx-Quadriceps-Unnamed_17
Genes (11): ACSL5, EXOC5, IGF1, RPL18A, RPL27, RPL7A, RPS19, RPS29, SMURF2, SRP72, TBXA2R

Column: mmc3.xlsx-Quadriceps-Unnamed_18
Genes (8): CBL, CPT2, GNGT2, RPL27, RPS19, RPS20, RPS24, SLC8A2

Column: mmc3.xlsx-Quadriceps-Unnamed_19
Genes (7): ARHGEF18, DECR1, ITGB6, RPL29, RPS20, RPS24, RPS9

Column: mmc3.xlsx-Quadriceps-Unnamed_20
Genes (6): BMP2, EIF3F, LMNA, RPL29, RPS28, RPS9

Column: mmc3.xlsx-Quadriceps-Unnamed_21
Genes (6): EIF3F, ITGA6, ITGB6, RPS16, RPS28, RPS7

Column: mmc3.xlsx-Quadriceps-Unnamed_22
Genes (6): ITGA2B, LTBP2, RPL37, RPS11, RPS16, RPS7

Column: mmc3.xlsx-Quadriceps-Unnamed_23
Genes (5): ATP2A3, BMPR1A, RPL37, RPL39, RPS11

Column: mmc3.xlsx-Quadriceps-Unnamed_39
Genes (5): EIF3F, RPLP0, RPS11, RPS7, RPS9

Column: mmc3.xlsx-Brain-Unnamed_1
Genes (21): BMPR2, C1QL4, COX4I1, EIF4H, ELL3, EZH2, GFY, HDAC2, IDH3B, NDUFA3, NLRP10, PCM1, PPP2R5A, PPP6C, ROCK1, RPL17, RPLP0, RPLP1, RPS14, SF1, UQCRC1

Column: mmc3.xlsx-Brain-Unnamed_2
Genes (24): ATP5MG, ATP7A, CEP83, COX5B, EEF2, HAND1, HHEX, LRP6, MDH2, NCOR2, NDUFA13, NIPBL, PCM1, PPP1CB, PPP2R5A, RPL17, RPLP1, RPS14, RPS29, SFPQ, SLK, SMARCA5, SNAP23, SRSF10

Column: mmc3.xlsx-Brain-Unnamed_3
Genes (26): CEP350, COX4I1, COX7A2L, DIAPH1, DNAJC2, DUSP11, EEF1D, EEF2, EIF4H, FGF8, FOXO1, GJA5, HDAC7, HMGB1, NDUFS8, PRRX1, RPL27, RPLP1, RPS14, RPS29, RPS5, SDHA, SHOC2, SLK, SRRM1, TBX10

Column: mmc3.xlsx-Brain-Unnamed_4
Genes (23): BMI1, CCR2, COX5B, COX7B, CS, DEPDC1B, DIAPH1, EEF1B2, FGF8, JAK2, LRP6, NDUFA11, PPP1CB, RPL11, RPL27, RPS14, RPS16, RPS5, SIRT1, SP3, STIL, TOMM70, YTHDC1

Column: mmc3.xlsx-Brain-Unnamed_5
Genes (25): ACBD5, ATP5PO, COX7C, DEPDC1B, DNAJB9, EIF3I, EIF5A, FGF8, FOXA2, HOOK3, IDH2, LRP6, PPP1R12A, PRKDC, RPGRIP1L, RPL11, RPL9, RPS16, RPS29, RPS5, SDHA, SOX11, SRSF3, TDRD3, TGM2

Column: mmc3.xlsx-Brain-Unnamed_6
Genes (23): ARHGAP5, ATP5F1B, COX7A2, CTDSP1, DPPA2, EIF3I, EIF3K, EYA1, NDUFB6, NFATC3, NUCB2, PCDH15, PIBF1, PTPN2, RPL27, RPL9, RPS16, RPS29, SDHD, SNAI2, TBK1, TIA1, TSFM

Column: mmc3.xlsx-Brain-Unnamed_7
Genes (23): ABTB1, ARID4A, ATG5, ATP5MC2, AXIN1, BMPR1A, COX8A, EIF3F, EIF3K, MAK, NDUFV3, ROCK2, RPL27, RPL8, RPS16, RPS5, RUNX2, SDHB, SIN3A, SNX10, SON, STYX, ZBTB1

Column: mmc3.xlsx-Brain-Unnamed_8
Genes (22): CC2D2A, COX5A, COX6C, EEF1G, EIF3F, FOSL2, HOXA3, LIF, MAPRE1, MATR3, NDUFV1, OGDH, PKN2, PTPN12, RPL29, RPL8, RPL9, RPS21, RPS5, SIRT1, TBX20, VEGFA

Column: mmc3.xlsx-Brain-Unnamed_9
Genes (19): ACTC1, ANKRD26, CAV1, CEBPG, CTDSPL2, HDAC7, IDH3G, NDUFA3, NDUFS3, NFATC4, PIBF1, RPL29, RPL7, RPL9, RPS16, RPS21, RPSA, SHOX2, VEGFA

Column: mmc3.xlsx-Brain-Unnamed_10
Genes (20): ACO2, ATP5MC3, CARD11, CAV1, EPAS1, HMGB1, IQGAP1, MAPRE1, NDUFB10, PTPN2, RPL37, RPL7, RPL8, RPS16, RPS18, RPSA, SMAD3, SOX11, TIAL1, VEGFA

Column: mmc3.xlsx-Brain-Unnamed_11
Genes (20): ARHGAP35, BBS12, DUSP23, EIF3I, FLNA, HEYL, NDUFA8, NDUFS8, NKX2-5, PIK3R1, RPL29, RPL37, RPL37A, RPL8, RPS17, RPS18, SUCLG1, TBC1D32, TBL1XR1, TERT

Column: mmc3.xlsx-Brain-Unnamed_12
Genes (18): COX7A2L, EIF3I, IFT74, IL9R, IQGAP3, MMP11, NDUFB11, NGF, PTPN4, RPL29, RPL37A, RPL5, RPL7, RPS15A, RPS17, SFMBT1, TBX2, TGFBR3

Column: mmc3.xlsx-Brain-Unnamed_13
Genes (18): ARHGAP18, COX7B, DAAM1, EPC2, HEY2, ITGA4, NDUFB3, NKX2-5, PTP4A2, RPL29, RPL35, RPL5, RPL7, RPS15A, RPS21, RPS4X, TAF4B, YY1

Column: mmc3.xlsx-Brain-Unnamed_14
Genes (19): DAAM1, EIF3K, EP300, FGF9, IGF1, NDUFAB1, PCDH7, PPM1A, RPL32, RPL35, RPL37, RPL7, RPS11, RPS21, RPS4X, RSF1, SOX17, SRF, UQCRQ

Column: mmc3.xlsx-Brain-Unnamed_15
Genes (18): EIF3F, EIF3K, ERBB3, FGF2, HOXA3, MYB, PIK3R1, PPP3R1, RPL22, RPL32, RPL37, RPL37A, RPS11, RPS6, SDHA, SDHD, TBX2, ZMPSTE24

Column: mmc3.xlsx-Brain-Unnamed_16
Genes (17): EIF3F, EYA1, FOXA2, GATA4, HIF1A, LBR, NDUFB6, NDUFS5, RPL22, RPL36A, RPL37A, RPL5, RPS21, RPS25, RPS6, TLX1, TSHR

Column: mmc3.xlsx-Brain-Unnamed_17
Genes (18): ATP5F1A, EIF3G, EIF4B, FAU, FMNL2, FOXC2, GIMAP1, MBTD1, NEDD4, OSR2, PTPN21, RPL36A, RPL37, RPL5, RPS15A, RPS21, RPSA, SDHB

Column: mmc3.xlsx-Brain-Unnamed_18
Genes (16): BCL2, BRD4, HEY2, NDUFA9, NDUFV3, RHOC, RPL35, RPL37, RPL37A, RPS11, RPS15A, RPS25, RPSA, SSH2, TBX18, UBA52

Column: mmc3.xlsx-Brain-Unnamed_19
Genes (15): ATP5MF, EIF3G, FNIP1, NDUFB2, NR3C1, PPP3CA, RPL32, RPL35, RPL37A, RPL5, RPL7A, RPS11, RPS24, SETD1A, TGFB2

Column: mmc3.xlsx-Brain-Unnamed_20
Genes (15): CD40LG, COX7A2, EIF3L, HNRNPU, M1AP, NDUFB4, PPP3CB, RPL23, RPL32, RPL5, RPL7A, RPS18, RPSA, SFRP2, UBA52

Column: mmc3.xlsx-Brain-Unnamed_21
Genes (13): ATG5, CTTNBP2NL, NDUFS2, NDUFV1, RPL22, RPL23, RPL35, RPS18, RPS20, RPS24, RPSA, TOP2B, UBA52

Column: mmc3.xlsx-Brain-Unnamed_22
Genes (13): CHD1, EIF3L, IKZF1, NDUFA1, NDUFS3, PTPRQ, RPL22, RPL32, RPL35, RPS17, RPS24, RPS9, UBA52

Column: mmc3.xlsx-Brain-Unnamed_23
Genes (13): ATP5PF, HDAC9, NDUFA7, PTPN18, RPL32, RPL36A, RPL41, RPS18, RPS19, RPS20, RPS24, RPS28, ZZZ3

Column: mmc3.xlsx-Brain-Unnamed_24
Genes (11): NDUFA10, NDUFB10, PTPN3, RPL10A, RPL22, RPS15A, RPS17, RPS18, RPS28, RPS9, SATB1

Column: mmc3.xlsx-Brain-Unnamed_25
Genes (10): NDUFA2, RAD17, RPL10A, RPL22, RPL36A, RPS10, RPS17, RPS19, RPS4X, SURF1

Column: mmc3.xlsx-Brain-Unnamed_26
Genes (11): NDUFS7, RBL2, RPL36A, RPS10, RPS11, RPS13, RPS15A, RPS17, RPS26, RPS28, UQCR10

Column: mmc3.xlsx-Brain-Unnamed_27
Genes (11): BAZ1B, NDUFA12, NDUFA8, PPP2R2A, RPL21, RPL28, RPL36A, RPL39, RPS10, RPS15A, RPS26

Column: mmc3.xlsx-Brain-Unnamed_28
Genes (12): ATRX, EIF3H, NDUFB5, PTP4A3, RPL18, RPL21, RPL28, RPL6, RPS13, RPS15A, RPS4X, UQCRFS1

Column: mmc3.xlsx-Brain-Unnamed_29
Genes (10): BCL2, EIF3D, NDUFA5, NDUFB3, RPL15, RPS11, RPS26, RPS4X, RPS6, YEATS4

Column: mmc3.xlsx-Brain-Unnamed_30
Genes (10): EIF3H, GATAD1, NDUFAB1, NDUFC2, PPP2R5D, RPL23, RPL36, RPL39, RPS11, RPS15

Column: mmc3.xlsx-Brain-Unnamed_31
Genes (9): EIF3D, EMSY, NDUFB9, PPP2R5E, RPL18, RPL39, RPS25, RPS27A, SDHD

Column: mmc3.xlsx-Brain-Unnamed_32
Genes (9): MORF4L2, PTPRG, RPL18, RPL31, RPL35A, RPS15, RPS6, STOML2, UQCRH

Column: mmc3.xlsx-Brain-Unnamed_33
Genes (8): COX6B1, HMGN1, NDUFB8, PPP3CC, RPL23, RPL7A, RPS6, UBA52

Column: mmc3.xlsx-Brain-Unnamed_34
Genes (7): COX17, NCOA6, PTPN22, RPL18A, RPL23, RPL7A, RPS25

Column: mmc3.xlsx-Brain-Unnamed_35
Genes (7): EIF3G, EIF4B, NDUFS5, RPS24, RPS25, STK11, TRRAP

Column: mmc3.xlsx-Brain-Unnamed_36
Genes (5): MOS, RPL31, RPS20, RPS25, SDHB

Column: mmc3.xlsx-Brain-Unnamed_37
Genes (6): EIF3G, NDUFA9, PADI4, RPL18A, RPS9, UBA52

Column: mmc3.xlsx-Brain-Unnamed_38
Genes (5): ENY2, NDUFB2, RPL18A, RPL31, RPS19

Column: mmc3.xlsx-Brain-Unnamed_39
Genes (5): RPS24, RPS28, SLC25A5, SUZ12, UBA52

Column: mmc3.xlsx-Brain-Unnamed_40
Genes (6): COX8A, EIF3L, HIRIP3, RPL18A, RPS10, RPS20

Column: mmc3.xlsx-Brain-Unnamed_41
Genes (7): FAM50B, NDUFB4, RPS13, RPS19, RPS20, RPS24, RPS9

Column: mmc3.xlsx-Brain-Unnamed_42
Genes (8): EIF3L, HMGN5, NDUFS2, RPS19, RPS26, RPS28, RPS9, SRP68

Column: mmc3.xlsx-Brain-Unnamed_43
Genes (8): BANP, COX5A, RPL10A, RPL28, RPS19, RPS20, RPS26, RPS28

Column: mmc3.xlsx-Brain-Unnamed_44
Genes (8): ATP5F1C, RPL10A, RPL28, RPS10, RPS15, RPS28, RPS9, ZZEF1

Column: mmc3.xlsx-Brain-Unnamed_45
Genes (7): NDUFA1, PABPC1, PHF21A, RPS10, RPS13, RPS15, RPS19

Column: mmc3.xlsx-Brain-Unnamed_46
Genes (6): ATP5PD, HMGN3, RPS13, RPS23, RPS26, RPS28

Column: mmc3.xlsx-Brain-Unnamed_47
Genes (6): ARID4B, NDUFA7, RPL28, RPL6, RPS10, RPS26

Column: mmc3.xlsx-Brain-Unnamed_48
Genes (6): COXFA4, EIF3H, NUCKS1, RPL28, RPS13, RPS15

Column: mmc3.xlsx-Brain-Unnamed_49
Genes (5): ATP5F1E, FTSJ1, RBL1, RPL28, RPS26
